Paper: PMC11465249
Gene lists read by software from the paper's tables and supplementary files (Rummagene). Names were converted to human gene symbols, whatever the organism studied; row order is not kept.

Column: ao4c06987_si_001.pdf-1-N2
Genes (9): C12orf57, NUCLEOLIN, C2, TBL1XR1, C4A, C5, BBS9, C7, SUPT20H

Column: ao4c06987_si_001.pdf-1-C6
Genes (10): TBL1XR1, C2, C6, POLR3H, C9, NUCLEOLIN, C3, C4A, BBS9, PLAC8

Column: ao4c06987_si_001.pdf-3-C19
Genes (8): C9, C6, C7, TBL1XR1, PLAC8, C2, BBS9, C4A

Column: ao4c06987_si_001.pdf-5-C2
Genes (10): C9, C4A, POLR3H, C6, SUPT20H, TBL1XR1, C7, NUCLEOLIN, PLAC8, BBS9

Column: ao4c06987_si_001.pdf-6-C13
Genes (10): MIEN1, CKLF, C3, POLR3E, CDK5RAP1, C2, POLR3F, CD82, POLR3H, POLR3G

Column: ao4c06987_si_001.pdf-7-C19
Genes (6): C12orf57, BBS9, C4A, C9, C5, NUCLEOLIN

Column: ao4c06987_si_001.pdf-9-C21
Genes (8): MIEN1, NUCLEOLIN, POLR3H, POLR3G, CD82, CKLF, POLR3F, POLR3E

Column: ao4c06987_si_001.pdf-10-C37
Genes (8): C9, POLR3G, POLR3E, CDK5RAP1, CKLF, BBS9, NUCLEOLIN, MIEN1

Column: ao4c06987_si_001.pdf-10-Cu1
Genes (7): CDK5RAP1, BBS9, NUCLEOLIN, MIEN1, C12orf57, POLR3G, CD82

Column: ao4c06987_si_001.pdf-11-N11
Genes (7): C6, C5, C2, C4A, C12orf57, C9, C3
